Paper: PMC8758513
Gene lists read by software from the paper's tables and supplementary files (Rummagene). Names were converted to human gene symbols, whatever the organism studied; row order is not kept.

Column: cd-21-0245_table_s2_suppst2.xlsx-BrainVar_filtered_variants_A-Unnamed_6
Caption: Supplementary information related to GTEx and BrainVar analyses  Click here for additional data file
Genes (1836): PAK5 PSMB6 VPS53 PFAS KIF1A MCL1 SERP1 AKAP7 SOX4 ATG14 NNT BACH2 GPR137C EMC4 NDUFB1 TUBG1 ARHGAP32 UBE2G2 WDR37 SASH1 RYR3 CCDC157 PARG GOSR2 GRIK3 AK4 HOMER1 PARP1 SRSF11 MTCL1 NRXN1 PHYHIP EMID1 CBX1 RERE GLCCI1 ENDOV SPTY2D1 IBTK IRGQ VCPKMT GFM2 CEMIP ZNF675 LRIF1 ADD1 TP53BP2 DHCR7 IMPA1 CDS2 ABCA3 GET1 NKAIN2 TIMM10B RBBP9 AKTIP ELAC2 TICRR POLK SMIM13 RBM4B LRRC73 SEC63 PSMA4 DDIT4 SMG1 TUBA1C CARHSP1 VPS26C ETNK1 NDST3 MAGEF1 HYDIN KIF20B SIK2 SLC1A3 ZNF527 CYP26B1 AKAP9 LMO1 H3-3B ZNF304 ZNF793 LARS1 SCD MACF1 NTSR1 CHD6 GPR180 HMGCS1 DDX5 PRKCE VSTM2L TIA1 WASF3 ZSCAN29 HOOK3 NISCH VPS13B GNG2 PRSS54 MARK4 EIF4G1 PPP2R3C PRKAR1A GOLM2 KCTD4 PITPNA LIMCH1 MYO9B TADA3 SS18L1 RAPH1 TMA7 DCTN5 SDF2 TRAK1 ZBTB10 TSPO ZNF814 SYT4 SCARB2 IFNAR2 ERC1 ABCB9 TRIM24 DCLK1 RAB2B GRIN2C SCYL1 ELOVL2 MBP GNA11 TTC17 VAPA DNAJC10 GPC1 SARAF ADCY2 NDFIP2 DGCR2 PLPPR5 MGME1 NDRG1 CYP2R1 LARGE1 GGA1 BIRC6 MTOR CSNK1D DPY19L1 DCP2 KIF5B ENAH METTL16 SF3B1 CCT8 SLC41A1 TRIP12 EFNB2 ORAI2 WNT16 KDM4B CHST15 THRB NKAIN1 ZC3H7B ESCO1 PABPC1 TMEM62 DOCK9 HLA-A MROH1 XRCC1 NOVA2 CTTNBP2NL KCTD16 AK5 RNF10 PSD3 CELF5 MCRS1 DIAPH3 PELI2 ELFN2 SMCHD1 KIFC1 GPR173 YWHAG RPL15 TSR3 SACS TNPO3 RBFOX2 ACVR2B TRERF1 ALDH4A1 VPS51 FLRT3 ACTR2 HNRNPA3 SMAD4 ZNF275 ZNF589 LAMP1 BTRC CYTH3 CHKB ADNP NFKBIE COL12A1 CEP97 DNAL1 RSPO2 TCF3 CCDC50 CHMP1B KIF21B SPRN GRAMD4 ALMS1 LRRC4C ZNF516 PKD1 ZNF587 ZNF583 EDEM3 CSK PRRC2B ARL6IP1 TLE5 DDX11 MTDH ISLR2 TIMCC EARS2 SALL2 COPA KCTD2 RFLNB RANBP6 GRB10 DHFR2 PSMG4 CTNND2 RAB1B ASCC3 SPDEF ARRDC3 FNIP2 NMBR WDR6 BRD10 KAT6A RNF112 ANO10 UGGT2 WDR17 ST8SIA4 DENND11 DDX1 ATP5PD STK17A GRM7 ACTR8 IARS2 FAM107B CBX5 SPATA31G1 KATNAL1 ST8SIA2 ARRB1 ANKS1A GABRA1 C21orf91 LNPEP TRAPPC2L RNF213 SUB1 CECR2 SWT1 RBFOX1 PANK2 RAB9A DDX3X TMEM132B PEA15 RAB14 LSM5 MDH2 SHISA9 PHF23 TCF12 PTBP2 KLC4 RNF111 DEMA1 HSP90AB1 EIF5 LPL SON SMURF2 TCAIM JAKMIP3 TCF4 RNF180 SOS2 ASIC2 RTCA AGFG1 H2AC21 DOK6 SERTAD2 FAM185A CHRM1 WAPL SLC41A2 MTA2 JMJD1C PAFAH1B1 KIAA1549 ADO PCDH7 PTPRD FN1 EIF4B TMX4 GTF2E1 ADGRG6 RAPGEF4 CNTLN NPLOC4 TMOD2 EEPD1 UBE2H TRAK2 NIBAN2 ZCCHC8 FASN FBXO44 VPS45 KPNA3 RPS6KC1 DPYSL5 DNAJB5 TMEFF2 PHB2 FAM227A FUT9 REEP2 LMBR1 SEC62 DGKB CBL NBPF19 MAPK14 PBX1 SNAP91 UNC13A ADAM20 SFXN1 GJC1 CAPZB AGPAT4 AUTS2 RBL1 TLE4 ARHGAP35 TRAP1 PAXIP1 IGFBP4 ARMCX2 EPM2AIP1 SLC4A10 MPPED1 RLF FKBP8 DDRGK1 RCSD1 SNRPD3 TSPYL1 SESN3 TLN2 ADAMTS10 FAT4 GRIK2 ID4 ATXN3 ABAT TAFA2 PITHD1 GATD1 COIL EFR3A SLC38A2 NAPB ATP1A2 RMP64 ZNF384 FGF12 CLDN12 CSRNP2 LRRN1 MRPL39 RIMS3 LSM10 TEX2 LIN7C APTX ARHGEF10 ADCK2 SLITRK5 MAP7 LARS2 TMEM94 MGAT5B FOXP1 CGAS ADCY1 AREL1 UBE2Z PHKA2 EPN2 AKAP13 HYCC1 GON4L CAPN1 SOCS6 SRPK1 KTN1 BHLHE22 JMY RAPGEF1 WDR1 SLC9D1 PARP4 TBL2 CNTNAP4 PCGF3 HIBCH PRKAR1B CDC27 PEX11B GLO1 NME7 IGFBP2 MGRN1 NUCKS1 ZNF678 NEURL1B NAP1L4 RCOR3 PLXNB1 TCEA1 P4HTM HYAL2 ARFGAP3 RELCH SEMA3E ICE2 RUVBL2 FAM168B FRMPD4 GPRIN1 RFLNA MAGT1 TOX3 RB1 ZNF267 MYBBP1A NEGR1 FAT3 TMED8 GOLM1 COXFA4L2 LRRC37A2 GAS7 CLCN3 ZNF507 RAPGEF6 GALNT1 CMTM6 DTX3 DVL3 RAB8A DOCK7 RNPC3 ALAD INSYN1 LRATD2 ZNF706 ANKRD12 APBA1 MCM6 LAMTOR3 TUBB KDM4C RYR2 CGGBP1 ZNF592 PLPPR4 PPP1R15B EGLN1 EP400 PRRG3 ARHGAP20 WWP1 NMT1 IDS CHD1L USP34 TUBB2B FBH1 SERPING1 KIAA1549L AMER1 MINK1 SNRNP200 CSNK1A1 HBEGF CBX6 PDCD7 KCNT2 RCHY1 PRCC SCAMP2 MTHFD2L RNF130 GNAL RPGRIP1L LDLRAD3 RTTN AMY2B AP2A2 WDR5 COX4I1 UBAC2 CLIC4 CDC25B MFN2 C1QL3 NIPSNAP1 PLEKHM2 SNIP1 BAD ITPKC ANK3 PLXNA4 ZNF770 PTOV1 NIN ANKRD40 SIKE1 TIMM50 SRGAP3 STXBP5L SUDS3 TTC33 YIPF4 HSPA5 CDH2 ZNF445 AZIN1 GAPVD1 RAB7A RBSN CDC37 BMP7 LY6E C2orf72 FLOT2 CDH11 NDRG4 TWSG1 TUBB2A SOS1 PSD2 MAN1A2 KDM2A PTPN13 TCERG1L PAM TBC1D24 GRIPAP1 ZNF772 ANKRD42 RPL32 NBPF15 LSM14A FOXN4 MANBA NEXMIF PRPF38B INO80C AKAP5 KNTC1 CHD3 ANKFY1 PRKDC DPYSL2 ZNF616 LRAT DNAJC13 FMN2 STAM2 RTKN2 MAX STX12 PYGO1 USP33 MAP3K2 PLCB3 ARL8A PDE4DIP RPUSD1 ANKS1B SPOPL CANX PPP4R4 DPYD IDH3G ITGB4 ANK2 NELFA ZNF549 SH3BP4 NBPF1 RHOBTB3 EFR3B SGMS1 CALN1 TMLHE OGA SEL1L3 DYRK2 SEC61A1 ZNF34 UPF1 GRK3 SSBP4 RABEP1 ZNF253 TUG1 SOX5 FRMD4B USP9X PHF19 ADAP1 UBE3D GPAM VPS18 IGF1R ZNF487 REPS2 CDH6 BLCAP PCBP4 ROGDI HIC2 ATP7B PPARGC1A PXYLP1 STARD7 PCDHA12 HIVEP1 SESTD1 ULK3 NHSL1 NADSYN1 XPO7 TMEM231 FARP1 TUBB1 SLC35B4 ZNF285 USP24 RNF152 ADAM10 P2RY12 RAB10 RBBP8 ZBTB44 BTAF1 RGS5 CNTNAP5 CREB1 DSC2 FAABTP TRIM67 AFF3 EBNA1BP2 NUP205 PAFAH1B2 CSPG5 KIF26A ARHGAP18 RAB33B LCA5 FKBP1A PCNX1 UQCRC1 ASTN2 SERBP1 RAB33A TUBB3 SEC22A NBAS AMZ1 DENND5B DIS3L2 CACNA1H EIF4E3 ETFB SART3 LETM1 DUSP4 MEX3D SCN8A NUDT11 ADAM32 SRSF1 FAIM2 AGO1 FAAP100 KIF15 OLFML2A CPOX HSH2D UBC UBL3 SATB2 ERLIN2 SOX11 KSR2 YY1AP1 NPTN VPS36 STK25 CNP ZNF154 GABRB2 IKBIP CLASP1 ACP6 PCYT2 MTMR7 KLF3 AKAP8L CACNB4 MGAT5 SNX30 ZNF227 LAMB1 CNOT6 POLR2J2 SPCS3 TRIM27 ZBED8 YBX1 SPTBN2 VSIG10 BSN INTS10 IREB2 MCHR1 NELFB TSPOAP1 DUS4L H1-10 NIM1K RIF1 FKBP3 CTBP1 CAPN5 HNRNPU DNAAF4 METTL8 KCNK1 SENP1 WRNIP1 ZFAND2B CCDC7 ALAS1 TMEM25 ZNF235 CFAP44 THOC5 TASOR2 JAK2 CHODL XPR1 ATRNL1 SNX19 KCNJ2 SNX27 PREP SLC22A17 PID1 HCN3 SORBS1 PDXK EIF2A SCN1A ZNF417 LZTS1 PLP1 MAGED1 ZNF121 DIAPH1 KREMEN1 KCNH2 GPT2 CADPS2 SLITRK6 KPNB1 DMXL2 PACSIN2 SLIT1 C2CD4C AKAP1 SLC15A3 ZYG11B GPALPP1 PAFAH2 ENKUR SREK1IP1 MON2 RAP2A GNAI2 TASOR B4GALT5 ATRN SREBF2 ERGIC1 CLSTN1 PPP1R12A SLC22A23 UBA6 FAM133B ASB6 PRKAB2 BCL7A ANKRD36 PHLDB2 PCID2 PRKRA NUFIP2 GLYR1 CTNNA1 FIGNL1 ARF6 ZNF480 HLTF ALKBH2 CLIP3 RAB18 PXDN PORCN ZNF431 TECPR1 LZTR1 NDST1 C1orf21 VPS16 UBP1 HSF2 CCNF MPZL1 ZNF268 MAP4 TMEM41B NPIPB5 CPD METTL9 NHLRC3 TACC1 DST STARD13 RPS12 PCDH11X HAPSTR1 REXO4 SPHKAP STRIP2 TXNL1 GSTZ1 GFPT1 GPATCH1 ZNF81 MAPK9 ZXDB YY1 LTA4H ZNF639 TMEM97 KIF5A ITPR1 BIN1 PRKG1 SLC35A5 SLITRK2 SDCBP2 KCNH8 TNR FSTL5 NDUFB5 EML6 KAT7 PTCD3 RALBP1 MFSD8 ACIN1 ZNF776 PIP4K2C VDAC1 GPR12 ZFP82 KLC1 ZC4H2 NEUROD2 CEP85L KCNK2 ETF1 SEMA3B SSTR1 RAB5A TBCCD1 SCRT1 MOK MAP1LC3B2 TTC3 DBN1 SAFB2 YTHDF2 ZNF148 CUEDC1 EPHA3 CFAP91 MAFF MAPRE2 UNC79 SINHCAF MMP24 ZNF561 UBE2W PIGX NFIB TCN2 NAMPT TMEM181 RNGTT GTF2H1 LRR1 CTIF FBXO45 ZKSCAN1 RHOU NAA30 CLSTN2 C12orf43 BDP1 STX6 MMP16 ZBTB20 SLC35F1 ZNF3 ZNF91 TFAP4 RPL34 ENC1 LRP8 TENM4 GFOD1 QRICH2 C9orf72 APC2 ARL5B ZBTB34 PANX1 IL6ST ITM2B CNTRL COP1 UCKL1 CEMIP2 HECA ENTPD4 ZC3H12A ST6GAL2 PLRG1 SEPSECS SYT11 WNK3 TPPP ZKSCAN2 URI1 FAM135A MRTFB RALGAPA1 UBR4 HNRNPC BZW1 RFXAP SORL1 FUBP3 SLC2A13 GPR155 PRRC2C MLEC SPART SRC JPH3 NLGN1 WWC1 RPS3A FBXW5 MCM5 SPPL2A MTURN GUCY1A1 GUCA1A MTCH1 BCAN TRIM41 CEP112 SLC35A4 SCN3B ATG101 SLC39A9 MKRN1 RNF182 LRP12 SHANK2 GFOD2 GPBP1 LRRC61 JAK1 EPHB6 POLQ THRA ELMOD1 CERS4 SYT5 VMA21 METTL2B SNX13 TMCC3 FAM20B ITGAV GPC5 SEMA6D PSMA2 NRDC UMPS ABCB8 NGRN DGKD PDGFRB BMERB1 DOCK3 MPP2 PSAP PMP22 EPC1 PRMT2 GLIS2 ARPP21 THBS1 BCAS4 RAB15 ATG3 DPP6 FZD3 PCDH15 LPIN2 G3BP1 CATSPER3 SHPRH SNX17 CHCHD7 ESYT1 TMEM167A RNF103 CEP295 WFS1 L2HGDH MGAT4B KHDRBS2 CNOT7 KMT5A FGL2 FAM131B MOB3A MEST COL4A2 MAGI2 TBL1XR1 MAPKBP1 TLK2 POLR3A BCKDHB PPP1R10 SLC11A2 SURF4 ATP6V1B2 EXTL2 GIGYF1 CACNA1E WDR18 LCOR FRZB GTF2I SUPT6H RBMX RAB6B TTBK2 CFL2 MRAS PPIG CDV3 MRPL30 ADCYAP1R1 MEGF9 NCS1 SVIL SLC35E2B ADCY7 SPSB3 NT5C CDC25C SLC6A15 MBTD1 L3MBTL4 SRRM4 INPP4A ZNF138 USP22 SAMD12 RDX MMS19 RUNDC3B ZNF324 HEATR5B DCBLD2 MATR3 APBA2 NRP2 RUFY2 MAP3K13 DCPH1 SAMD3 GRAMD1B RUNX1T1 VSTM2B KLHDC10 RAB28 ST13 CLTC ZNF780B TUBA1B SASS6 POR PCDHA7 ACTR3C ROBO1 CORO1C RARS1 DNAAF2 ICE1 SNRNP48 ERCC1 CELF4 RORB PDE10A DCAF10 LRPPRC TRPC4AP NFIA MTAP RER1 GAS1 SV2B CDH9 KPNA6 DCLRE1C SELENOT APLP2 CDH4 NCOR1 FANCL PIAS1 SAV1 DCK CBLN2 LRRC55 SACM1L CRMP1 ZNF260 TIMMDC1 ZNF566 SGTA HNRNPH1 HECW1 IGSF5 MINDY3 CYCS URGCP RNF150 DHX57 PTP4A3 FAXC BCL11A XYLT1 ZNF510 ADGRL3 IGDCC4 C6orf136 RAP1GAP IQSEC3 STOX2 C20orf96 PDGFRA ARL4A SDCBP ITGA7 ZNF37A FOXO3 IER3IP1 CDK14 CBR4 IDH3B ANKH ZNF827 PGAP1 RAB8B GNAQ ATAD3B CLIP2 RPRD1A DDX47 HS6ST1 FAM3A KLF6 TAF11 COLGALT2 KCNC2 HMGCR STARD4 ZNF284 CAAP1 SLC3A2 BMP1 RTL6 KIF3A SCG5 SMU1 MTMR10 AARS2 PCDHGB7 CCSAP PDE12 SNX2 MEX3A TAX1BP1 MDN1 LIMD1 SCN9A ZNF562 HAUS2 CAMKK2 SLC38A1 STXBP4 TAOK1 TBC1D23 MEGF10 H2AC20 WDR55 GLRB ZNF286A AASDHPPT LRRC47 AFF2 SUN1 REEP1 NDFIP1 MSH2 IQSEC1 DHX40 HUNK C14orf132 ACOT8 SRGN ATL3 SCN2B RMDN1 UBXN7 ZFP62 ATXN1 PCDH17 ZBTB41 OCIAD1 ZNF25 KHNYN DBT ZNF808 MAP1B ZNF853 LMTK1 FSTL1 STAU2 PRKCA SCN3A BNIP3L DIRAS2 RLIM SYNGR1 STIM2 BDNF RDH11 ARHGEF2 DCUN1D4 OLA1 DPF2 BTBD2 MED23 SNTB2 RAB1A ACO1 ZNG1A DISP3 SANBR LPAR1 ELAVL1 GTF3C6 LEPR RASD1 MRPL37 BEND3 ORMDL3 KBTBD11 SOD2 RCBTB2 TMEM254 PPFIA2 EMP2 ZDHHC3 PXK NUP58 B4GALT3 RANGAP1 ST8SIA1 ZNF264 DIS3 GNB4 AMER3 SIPA1L1 CEP131 VPS13D BAZ1B CHST11 TMEM14A RESF1 CDC42EP4 YWHAZ TIMP2 SNX18 ZEB1 TMEM230 LRRC37A AHNAK MB21D2 AIDA ARIH2 ZNF654 FAM120B CAPN15 CLPX ANKRD36C FAM193B MSRA DDR2 CHP1 SGSM2 ARHGAP23 PRKACB TTLL7 F11R GATAD2B LRRC27 GADD45B PRMT1 PIK3C3 ZNF35 ZNF248 SLC8A3 EIF1AX LRRC37A3 DCTN2 UST SLC4A3 SOD1 KMT2E PROX2 FRRS1L PHTF2 ZBED11 MTSS2 BMPR2 USP4 PLCG1 DBNDD1 ZNF737 NRCAM NDEL1 SMIM19 PHLDB1 STC1 PTAR1 PAPOLA POGZ PPP2R5C HEXIM1 SERINC1 ERBB4 AKR1B1 CPLX2 COL10A1 UBE2I P3H1 RMND5A CDK20 FOXN3 MTG2 ITSN2 GET4 SDF4 TRMT9B NOXRED1 TENM2 PTN CELF1 TMEM266 NECAP1 SPATA20 LRRC28 KMT2C PTPRZ1 BRD8 ARFGEF3 DYNC1H1 SEC24D DIRAS1 KDM2B TUBA1A IP6K1 PLEKHA5 BTF3L4 VPS26B E2F7 ATG2B CDK1 EML1 FBLN1 TVP23B SHISAL1 PHRF1 WDR47 OPALIN TTL PDE4D SMARCA2 AMOTL1 RAD50 ZNF736 SPARCL1 PRNP HIPK2 DHX34 DNER PCDHB9 MAST2 PPP1R9A FADS2 SLC35D1 TBC1D12 ELF2 PALM2AKAP2 FAM171A1 ACSL3 MYT1 SLC39A6 SCAP ULK4 NSUN7 PBRM1 IPO7 SLIT2 ARRDC4 DCTN1 MBOAT2 RIMS2 A2M RIMS4 HERPUD2 DIXDC1 BROX PNMA1 IFIT2 ABHD17C MAP1A BRD2 MAN1B1 MORN2 TENM3 RIMKLA GALNT2 TRAPPC6B ITPK1 KIAA0753 DUSP3 TBC1D30 CSMD3 PEX19 CDK19 MOAP1 PI4KA NTN4 ATF7IP2 C3orf70 MARCKSL1 COL6A3 UBFD1 ANKRD28 SCRN1 HSP90B1 CHL1 CTTNBP2 PLCL2 UACA GJA1 SPTLC2 TOP3A FEM1B LETMD1 PLAGL1 UBLCP1 SLITRK1 ZNF74 SRP72 MLX NELFCD MED6 GLOD4 PLXNA2 KHDC1 SPTBN1 SLC35D2 VKORC1L1 ABR DDX24 UGDH AFF4 PQBP1 PDCL SH3BGRL USP13 FBXW11 UBQLN1 ZNF322 CCDC144A DIABLO CREBZF EHBP1 PPP2R2A TLE3 AMOTL2 DZIP3 LPIN1 ADRA2A CHST10 DMXL1 SPTSSA GUCY1A2 NHLRC2 SPARC FOXK1 TANC2 ETV5 CDON ATP11B ZNF667 ZNF664 BRINP2 PLXDC1 REV3L SCAI INVS NWD2 CDC42SE2 NUFIP1 PPT1 CDC50A STX7 MYRF SAMD5 TADA2A NAT9 TIMP3 SPRTN SH3GLB1 PRDM10 KARS1 BRSK2 C6orf89 ZIK1 CCND3 SAR1A CHRM4 COMMD2 GPR161 RSL1D1 PA2G4 TMEM47 ZNF326 USP37 MIB1 LAMA1 NEFM TRMT1L C4orf46 IL17RD ARHGEF12 HEXD TAF10 SCAMP1 SMARCA1 CRACD KLHL42 PLEKHJ1 NCAM1 CSGALNACT2 CERS6 SHOC2 KIF20A MAPT CHM LZTS2 CAMK4 GNS MAVS PEG10 LIN9 NOP53 GPATCH8 RAP1GAP2 CALM1 CDCA7L EIF4E2 KIAA1217 PCDHGC3 RAPGEF2 CLDND1 HARS2 AHNAK2 PTP4A1 RPAP1 PRDM4 SPOCK1 COX15 ECI2 APC BASP1 RGPD3 CACFD1 KANSL2 RO60 AVL9 ACVR1 DRP2 POLR3K SOCS4 ME3 ATG12 AMPD2 TNRC6B GLUL CSNK1G2 MAP4K5 ASTN1 GOPC SNAP25 OSBPL1A NCOA4 BKGD RNF138 TRABD SYCP2 SNTG1 PRKX HDIP1 NAV3 MTMR4 ZNF93 GSK3B PTPRN2 WDR82 NYAP1 SLC39A7 COPZ1 RPL7L1 SYT1 PLEKHG4B SLC4A7 EPRS1 FGFR3 FNBP1 KLHL5 L1CAM CTXN1 CDKL1 ZNF536 GRIN2A ZNF140 KDR CZIB ZNF425 PTPRS ATL1 MIER3 MYT1L NMRK1 RNMT HACL2 ZNF7 UBA1 CHGB RBM25 OSBPL10 ZNF24 BPNT2 GCFC2 NAA10 ZFYVE16 GARNL3 DUSP26 EGR1 RASGEF1A RACGAP1 TGFB2 TET2 CHML MCRIP1 RAPGEF5 INSIG1 TCERG1 APPBP2 SMPD3 CNDP2 MRFAP1 RGS17 DENND1A TNC EIF4G2 REPS1 DAAM2 SNX6 AKAP11 SHISA7 MASP2 C1orf53 ZNF552 MAP9 KIF1B TMEM50A SRP9 ABHD2 ICA1L KDELR2 ROBO2 RHOA EML4 MDGA2 LMO4 PALS1 KICS2 SLC7A4 RBBP4 PCDHB16 TMEM185A CACYBP SH3BP2 SLC1A2 HIVEP2 TBC1D28 RRM2B ALG10B ATP1A3 PRR14L UBE2N MXD4 SNAPC3 ATXN7 ARPP19 RBAK CENPI GAK RGPD4 SP1 DENND6B ATCAY RIMKLB TRMT61A MSMO1 RASSF2 THNSL1 ARF3 RIOK1 CD47 MAP3K9 FSCN1 GDE1 MYO18A DAZAP2 SLC26A11 PEX26 PSMA6 MGA CCDC149 TMEM132E VAV2 ZNF320 DNM3 MANBAL ZNF468 CTDSPL2 MTPAP

Column: cd-21-0245_table_s2_suppst2.xlsx-GTEx_filtered_variants_B-Unnamed_6
Caption: Supplementary information related to GTEx and BrainVar analyses  Click here for additional data file
Genes (995): SLC25A23 HYAL3 EPC1 MEN1 CENPC MTOR FBXL16 DIAPH1 YBX1 USP31 RHCG ARFGAP2 IPO13 PIGQ CUX1 ITPKB SST NPTN FRMD5 CCDC25 CDC16 SLC1A3 OTUD7A RERE IGFL4 ZNF551 PRDM2 LINGO3 BHLHE41 SYT7 RPS6 ANKRD13B HSD17B7 CCDC66 ABHD16A ATN1 PDLIM1 FUT7 MAN2B1 GALK1 EPRS1 H2AC21 EFS DNAJB6 RNF14 MYH7 TPP1 CCT2 PCCA AIFM3 BID SVIL HECW1 PDIA6 SLC3A2 PREPL SMTNL1 NUP35 CCNI CFAP157 ELP6 SERGEF SCAMP3 STARD7 UCKL1 TARDBP TMEM63B ARMCX3 MTFR1L TNNT2 CA11 GOLIM4 DNAAF9 INPP5F GRIK5 MAST1 STRC WAS TNFAIP1 ZNF101 PCBP2 FAM110B CHPF2 TTC9B XIAP TXNDC12 CKM CARMIL3 ARHGAP33 ATG4D NEK9 CARHSP1 SUCO SET GRIA1 SH2D3C RALBP1 KCNC4 EPB41L3 ACOT7 TUBA1A FAF1 AGFG2 GUSB YBX3 PHB2 SFSWAP CEP104 KLC2 ANKRD65 ANK2 EVA1C TFEC TNS3 TTPAL L3MBTL2 STX8 C16orf89 ZNF837 PPIP5K1 TRIO API5 SLC24A1 UNC13B NCAPD2 CYSRT1 ASB5 SURF1 DPP10 KMT2C ADAM23 RAD1 THBS4 CARNS1 ALS2 SNPH DNAJB13 KCNV1 HMGCR CCDC88B PSMG1 INTS1 FBRS SPARC RFTN1 SH3BP4 USP32 SCOC RILPL1 ZNF521 ACTN4 C7orf25 ZUP1 COL6A1 RPL10 ZSCAN22 NASP ADIPOR2 CLPTM1 IFT20 STAT6 PRDX5 ANAPC1 BCL6 VPS16 CLASP1 EDRF1 SCRIB PSIP1 CDK5R1 UBXN11 LASP1 CERS1 HPCAL4 GINM1 SV2C PRPF19 LRRC49 ABHD6 UPF2 FXR2 PLEKHJ1 CDKN1A CDHR4 ASTN2 CD276 FNDC5 FLNA MB LAMTOR1 KLHL21 CLEC16A PEG3 RESP18 RBM48 PREB KRT81 RP9 TG CHGB VIM BAG1 KIF1A NMT2 BDH1 EEF2 MBP ABCB1 PRRC2C TMEM259 NME1 COX7B IRAK1 ZNF154 RAP1GAP PRKCZ NDUFS6 SRRM3 TRIM74 RANBP1 FAM50B VPS8 RRP1 ENKD1 DNAI1 FADD IFT80 CTNND2 ALDOA SLC38A10 ABCA7 FLYWCH2 TPRN BRINP2 FARSA CAD EIF2AK3 MTA1 PPP2R5B EIF4A1 HBA2 ZNF350 DST SMAD2 ABCA2 DAPK3 UQCRB VWA5B1 HAGHL VAC14 ACSS2 ERBB2 MEAF6 RTN4 GRIN1 PPHLN1 GNAS HTR5A C22orf42 ITM2A PCDHGB2 MAPKBP1 ZC3H15 UBR5 RGL1 SLC33A1 ARFGAP1 S100A8 DOC2A SLC25A12 KRT1 ANKRD6 NNMT RBBP4 KCNAB2 GRIN2C APBA2 CTNNBIP1 AMPD2 SLC19A3 MARK4 R3HDM2 TRO DDX19B MINK1 ANK1 SYNE1 PLAAT3 C1QL1 B3GAT1 LITAF SMARCA2 CNPY2 SPOCK3 CIROZ RPS3A PTPRZ1 TTN RHBG ZNF799 USP7 IGFBP7 KLF6 NUMB ESRRA BIN1 A2M TAX1BP1 CCDC74A COL6A2 NCCRP1 BGN NOS1 PHACTR3 NFKBID HCFC1 COA3 STAG3 RASGRF1 BCAM ADGRV1 STIM1 REV3L GJA1 PDGFRA ARHGEF7 CCDC97 PPP1R12C PODN TUBB3 SENP6 WIZ SRRM2 SFXN5 TAF1C CASKIN2 RAPGEF2 EFCAB12 NEK1 USP11 ZNF644 LHX2 ST6GALNAC4 OCIAD1 CLIP3 GSPT1 NALCN PARP6 PC PMM1 CXXC1 NUDT3 TNK2 ITPR1 UNC79 AHNAK TSNAX PDIA2 EHD3 HLF SART1 ACSS1 OFD1 PLPPR3 KARS1 N4BP2L2 NUP210 HERC2 SLC16A1 CDC42BPA MPP1 UBAC1 KRT15 HES1 DHRS4 DCHS2 ACD SHC2 SETD3 MAPRE1 ABI2 MYH11 ARHGEF26 CAPN7 RASGEF1A EFTUD2 MSI2 GTF3C5 SULT1A2 COA8 TUBA1C SNRNP200 CSNK2A1 MCCC2 SALL1 SGSM1 MEF2C EIF4G3 NOP56 PLS3 ZNF749 LURAP1 SEC31A NISCH FGR EME2 SPG11 SPOCK1 SOWAHA TRAPPC1 EIF2AK4 BEX2 PCBP3 XPNPEP1 RBM17 RIN3 EPN1 GABRB3 ARHGEF17 ARMCX6 RAB40AL TGM2 SRCIN1 PDLIM3 PRKACB GOLM1 KCNN2 LMTK3 ABAT ATP13A2 NOMO2 BEX1 KAT2B MAPK8IP2 NACA BLTP1 CD163 CSPG5 CXXC5 GYG2 WDR18 APH1A NNT DTX1 KIAA1755 LMTK1 CLASP2 UBQLN1 PJA1 SLC33A2 RPS25 MARK3 KAT5 CDH23 UBL3 ACTN1 AP3S1 PNPLA7 PI4KA TCEAL3 ALDH8A1 DGKD ORC3 PTPRN2 C2 GP6 PPFIA4 ZNF780B FAM234A CLIP2 RPS2 USP54 MSRA TRIM55 PSPC1 PLEKHG5 RUNDC3A KIF1B PLCH2 HSP90AA1 ANKRD24 SLC45A3 FAM131C EEF1A1 CHMP1B WDR73 ABCE1 CACNG8 TRIM2 LPCAT4 REEP2 TCP1 WWC1 APEX1 AKT2 EIF1AX GPX3 MYH1 DGCR6L GSTA4 LRRC41 ECPAS FCRLB ATL1 LZTS3 CAMTA2 TBK1 TAMALIN APPL1 HSD3B7 DPYSL2 GNRH1 ARF4 RHPN1 CDC42BPB TTYH1 MAX SEZ6L2 CLU CCK MYH2 STRN DPYSL5 FBXO21 ADGRB1 FOCAD CIAO3 ZFC3H1 QTMAN RPL36 PHAX CCT4 WDR6 STMN4 NINL ANKZF1 LGALS3BP EXT2 RTN1 CA10 GMPR SLC16A13 CORO1A CPT1B MCL1 EIF3F PCNX2 PHC2 RPL32 SPTBN4 BBLN BTBD8 ZNF345 KXD1 ACAD11 USP24 ERH CLCN7 AASDH UCHL3 GLS2 DDX54 NAXE CIAO2A ANXA7 AGO4 SIRT6 TRPM2 WNK1 FLNB ADGRL3 NDRG2 ZNF57 SHISA4 NPRL2 MAPRE2 CNDP2 PLPP2 STOX1 TCEAL6 ARHGEF10L KCNK1 TLN1 STAC3 AMIGO1 RAB40C DRD1 SLC39A7 MNAT1 ZCCHC7 SNAP91 KRT4 CORO1C NAA38 CBR4 TUBGCP2 CXCR2 ARMH3 ITGA6 CEBPZ FCGBP SPG7 ATP6V1H GSTT1 SERINC3 PPP1R13B CACNA1D ADAMTSL4 COL3A1 ZIC1 TMEM98 CLEC3B GATB ADGRB3 WASHC3 GARNL3 SMG1 TAF15 DGCR6 AAMP ZFHX2 PCDH9 DYNC1I2 COL4A5 PPP6R1 ZNF814 CD99L2 BPTF SULF2 ING4 SPTAN1 CYP20A1 TPM2 G6PC3 KCTD4 PHF3 TTBK1 GPR137C SEC24A MRPL24 RFC5 AKT1S1 SMU1 GPR37L1 FRY SPOCD1 RRAS2 TXNDC5 PLXNB1 PTPRF NSD1 TTC3 ZNF738 ERBIN SMIM3 NUDCD3 VPS45 LRP10 EXOSC4 RTEL1 RIMS3 VCL HSP90AB1 FRS3 POLR2F HMGB3 PDE1C NEB SLC13A3 EXOC7 COL13A1 KRT13 SRSF3 ZNG1B PHF7 TLCD3B SDHD TMEM144 PRXL2B OGFOD3 ZC3H11A CHN2 CBLN1 ALDH1L1 ZNF700 TFIP11 TRNAU1AP SYNDIG1 TEDC1 LTAP1 RAB26 LRRFIP2 HDDC2 ZFYVE19 CAMK2A INTS5 TULP4 GRIK4 PEX1 COL16A1 GALNT17 PAPOLA TRAPPC12 CSRNP2 CERS2 CDH24 CD200 PFKP IFTAP UBXN4 PAN2 CADM3 GFAP LRRN1 LRRC47 FABP3 MYL6 TASOR2 CYP2J2 TLK2 CCDC136 DCTD ZNF140 MAST3 SYT5 FA2H FHL1 FN1 RYR3 BZW2 GNA14 FGFR1 LRP1 KCNJ3 USP33 COG2 MT2A KIF1C UBE2E1 CTBP1 MRNIP AFF3 KRT5 ARPP21 NPM2 ADPRS SRXN1 HEPH MICAL2 NIPAL3 PARG RNPS1 TIMM17A TOP6BL NACAD PSAP DMTF1 CIRSR RAI1 PHC1 MAP4 GNG2 PTPRN TPO CHPF KRT2 OSCP1 SLC26A11 SHANK1 KRT10 RFNG COL9A2 PPP1R16B GRB10 TMEM151B PDCD6IP ABHD14A PYGM NFS1 PRPF8 PAMR1 CCNH ZNF263 FUZ MPI HHATL MYLK3 UTY KIF5A OBSCN NRCAM LYPLA2 DCLK2 RGMB CTSD AFTPH CELF1 CCDC144A OLFM2 DBF4B C16orf46 NFU1 ZEB1 NRXN2 SCAF1 ACSBG1 STK32C DPYSL3 RIT2 TRIM50 ATP1B1 ULK2 CCZ1B WNT10B SGSM2 CYP11A1 TMEM248 PSD2 RAP1GAP2 HTR2C TMEM132A SLC22A10 ZNF532 CNTRL WDR1 CMPK2 RHBDD3 FKBP1A NPIPB5 PDCD2L ERAL1 PLEC SLC9B2 ZNF473 ABCA3 ACAT1 FAT3 SH3GLB1 RGL4 CLK2 SDHA DNER EIF2S2 ALDOC DCN JAKMIP1 FAT2 FIBP MGP HERC1 MAST2 RTP5 PRMT7 ACOT8 SMG7 EN2 SYVN1 GOLGB1 MAN2A2 IFT172 B4GALNT4 ILRUN CIPC GIPC1 PER3 PLD2 XPO6 PPP1R3F GFOD2 ARHGAP44 MAP6 GRM4 ERF IL21R SPA17 SLC2A3 APLP1 TXNIP ARNT2 GJB2 BOK TMCC2 SRGAP3 TTLL9 PRSS53 DCLRE1C NHERF1 SERP2 MAGOH FGF17 ARFRP1 AOC2 ZFYVE26 DKK3 SLC8A2 PHLPP1 YTHDF2 RTCB SOX2 SCNN1D CNTNAP4 HAUS6 NTPCR ST13 MADD EXOC3 DTNB ARHGAP1 RFX4 PTEN SHROOM1 PDCD7 NCS1 CNDP1 CAPRIN1 WWOX TIE1 BRWD1 TSPO TAPBP NET1 RALGDS SNX17 DHX36 ROGDI UBASH3B NSG2 PFDN5 RHBDF2 ACTR3B MCMBP DHRS7B ADAM11 MVB12B AGPAT5 NLGN2 DSCAM RBM6 CLEC2L FAAH PAXIP1 ABCG4 FLNC BRPF3 NRG3 ANK3 CDH22 LIMA1 USP22 DUS1L BLTP2 CHRM1 PIP4P1 APRT MED13L STXBP1 IRF2 TMCO6 DCTN1 MAP3K12 CCDC183 HIP1R PRR35 RANGAP1 PBX3 FBXW11 APC2 ICAM5 ATP8B2 BIRC6 GMEB2 ZFP2 GBE1 MAP3K3 PNPT1 SCP2 CENPQ MAPK8IP1 YLPM1 DENND1A HIVEP2 CHD3 ABCC8 PARN CRAT SEMA4C ZNF732 DDX3X KPNA1 CACNA1A HSF4 GPRC5B GPRIN2 EPHX1 COA6

Column: cd-21-0245_table_s2_suppst2.xlsx-BrainVar-COSMIC_C-Unnamed_2
Caption: Supplementary information related to GTEx and BrainVar analyses  Click here for additional data file
Genes (60): SCYL1 DNAJC10 USP13 UBA6 WWP1 HSP90B1 CDH4 FSCN1 POGZ MTMR4 TMEM25 ZNF267 P2RY12 ABCA3 FAM168B FAT3 ZNF268 IL6ST PCDHGC3 TRAP1 SLIT1 VPS13B URGCP KIF3C CDH9 IDH3B SYT4 SPTBN1 SF3B1 KCNH2 ACOT8 EML6 SNX2 RIOK1 GON4L SDCBP2 SLC41A2 MYBBP1A RARS1 AHNAK2 FLRT3 ZNG1A MYT1 CHD7 AMY2B PSAP ZNF81 PFAS TTC17 PCDH15 AK5 CDKL1 COX4I1 PANK2 FASN ELF2 FARP1 FRZB SREBF2 SNX17

Column: cd-21-0245_table_s2_suppst2.xlsx-GTEX-COSMIC_D-Unnamed_1
Caption: Supplementary information related to GTEx and BrainVar analyses  Click here for additional data file
Genes (56): EPHX1 CHPF2 FBXW11 CNPY2 FKBP15 ZCCHC7 TPO ORC3 LRP1 CDK5R1 ITGA6 ZNF799 PLAAT3 A2M CTNNBIP1 PRDM2 SYVN1 RIT2 ICAM5 SHC2 MEAF6 SH2D3C GTF3C5 YBX3 SPA17 RP9 DMTF1 PDGFRA PAXIP1 MAX WDR1 LRP10 TGM2 NMT2 SMARCD3 DDX3X CD163 TNNT2 WWC1 ZIC1 AOC2 TRAPPC12 PYGM PSD2 KRT5 TLN1 EIF1AX COA8 PDLIM1 PODN GRM4 CLIP3 HSP90AB1 ATP6V1H SPTAN1 DKK3

Column: cd-21-0245_table_s1_suppst1.xlsx-Gene_panel_B-Unnamed_4
Caption: Supplementary information related to panel sequencing  Click here for additional data file
Genes (118): PRKAR1A MYCN AKT1 MEN1 DEPDC5 CDC73 MED12 PLEKHS1 SMARCB1 PIK3CA PRNP SETD2 MYC SHOC2 GLI3 ERBB2 RET KLF4 FBXW7 SMAD4 KDR CDKN2B CCND2 WDR24 GNAQ MTOR PIK3CG HNF1A MSH6 EPCAM WDR74 PMS2 SPRED1 CDKN2A IDH2 VHL ALK CDK6 NRAS TSC2 PHOX2B ATRX MIOS RIT1 CDKN2C CIC ERBB4 MYL3 AKT3 PIK3R2 MAP3K1 SAXO6 FGFR1 JAK2 RPL5 MAP2K2 EZH2 SUFU FLT3 RAF1 OFD1 H3-3A NPRL3 KIT ABL1 NOP53 CDK4 TERT FGFR2 TP53 WT1 SEC13 CDH1 JAK3 GAPDH CSF1R KIF7 DDX3X RB1 MLH1 NPRL2 NF1 MAP2K1 TSHZ2 IDH1 HRAS EGFR NPM1 PTEN MDM2 NSD1 GPC3 DICER1 SEH1L TSC1 ATM KRAS PTCH1 APC BRAF MAP4K1 SRC SOS1 STK11 WDR59 STAG2 PIK3R1 SMO PTPN11 NF2 PDGFRA SDHD MPL MSH2 FGFR3 CTNNB1 GNA11 FUBP1

Column: cd-21-0245_table_s1_suppst1.xlsx-Raw_calls_D-Unnamed_12
Caption: Supplementary information related to panel sequencing  Click here for additional data file
Genes (148): CDC73 MPG EPPK1 SMO PIKFYVE NRAS PMS2 SNCB PHOX2B TSHZ2 MAP3K1 APC GPC3 CALM3 PLEKHS1 RB1 UCHL1 KRAS FBXO11 FUBP1 MYCN IDH2 CYB561D2 NPM1 RPL5 SRC PIK3R1 MYC RET SNAPC5 CDKN2C SDHD KDR MAP4K1 CCND2 MB FBXW7 PRNP PDGFRA ATM NRGN OFD1 ERBB2 CDK4 NSD1 RAF1 NPRL2 LRRFIP2 MYH7 PIK3R2 YWHAH ABL1 DIPK1A KCNK12 MAP2K1 TNNC1 NOP53 CTNNB1 TP53 WT1 ACTA1 DICER1 HNF1A SUFU MPL DES SPARCL1 MTOR JAK3 SOS1 MT3 KLF4 TSC1 CIC SEC13 SMAD4 FGFR2 TSC2 MSH6 KIT CDH1 PIK3CG WDR59 GFAP AKT3 PTPN11 MED12 APOE EZH2 FLT3 ERBB4 MEN1 PRKAR1A ALK SETD2 SPRED1 VHL SAXO6 RPLP1 GLI3 NF1 RPSA2 CDKN2A SHOC2 MLH1 GAPDH MYL3 STAG2 SMARCB1 EPCAM RIT1 C11orf65 CKM NF2 IDH1 WDR74 CRYAB FGFR1 CDK6 MDM2 MIOS STK11 SLC17A7 KIF7 JAK2 FGFR3 AKT1 FAM187A TERT CSF1R BRAF HRAS DDX3X WDR24 GNA11 PIK3CA MAP2K2 NPRL3 DEPDC5 SEH1L MSH2 EGFR CAMK2N1 GNAQ WRAP53 ATRX PTEN PTCH1

Column: cd-21-0245_table_s1_suppst1.xlsx-Filtered_Variants_E-Unnamed_12
Caption: Supplementary information related to panel sequencing  Click here for additional data file
Genes (21): NOP53 PTPN11 GNAQ EGFR MYH7 MED12 MYL3 PTCH1 STAG2 PRNP ERBB4 MSH6 APC IDH1 CDK6 MTOR TP53 SDHD PTEN NF1 GLI3

Column: cd-21-0245_table_s1_suppst1.xlsx-Validated_variants_F-Unnamed_12
Caption: Supplementary information related to panel sequencing  Click here for additional data file
Genes (14): IDH1 CDK6 TP53 GLI3 MSH6 STAG2 ERBB4 NOP53 NF1 PTEN PTPN11 APC MTOR MED12

Column: cd-21-0245_table_s1_suppst1.xlsx-Germline_Variants_G-Unnamed_15
Caption: Supplementary information related to panel sequencing  Click here for additional data file
Genes (35): EVI2A MAP3K1 GLI3 KDR IDH2 TSC2 SRC DICER1 MTOR SMO WDR24 EPCAM KIF7 RPLP1 ERBB2 NF1 PMS2 JAK3 NSD1 FGFR2 ABL1 MSH6 MSH2 SPARCL1 MLH1 APC RPL5 PLEKHS1 TSHZ2 NPRL3 ATM ERBB4 DEPDC5 CIC RB1
